Paper: PMC5222504
Gene lists read by software from the paper's tables and supplementary files (Rummagene). Names were converted to human gene symbols, whatever the organism studied; row order is not kept.

Column: pone.0169671.s004.xlsx-Sheet1-Gene_Name
Caption: DEG #3: The overlap between DEG groups #1 and #2 (**S1 Table**)  DEG#3.(XLSX)  Click here for additional data file
Genes (145): PIEZO2, OLFML2A, ST6GAL2, ABL2, PROSER2, PHGDH, MEDAG, EMILIN2, MYC, KIF1A, EHD4, GYS1, TSC22D3, ATP13A3, LTBP1, HP, DBNDD2, SAMD9, MAFF, LOXL2, ERRFI1, MMP12, PER1, SLC4A4, STEAP1, PDGFRA, SLC6A6, FZD2, CSPG4, FIBIN, AVPI1, ANG, PFKFB3, STK17B, GLIS2, OSBPL3, ADAMTS16, ADAMTSL4, LBH, GRAMD2A, GAS6, IL1R2, IRF1, SLC7A8, ITIH2, ARHGAP18, PDK4, LFNG, MT2A, DUSP1, ROBO1, LDHA, CHAC1, ELAPOR2, SSC5D, NCAM1, MXRA5, UGP2, ETV4, RNASE4, COL7A1, PLXND1, WNT9A, MAFB, GFPT2, MYO16, FKBP5, HMGA2, CCL20, GPM6B, ASNS, SLPI, WNT4, LDLRAD4, PSAT1, ARHGAP28, VNN1, THBS3, SPRY2, HK1, PTGS2, HCLS1, NEDD9, FGFR2, ITGA11, GTPBP2, NRG1, CDH6, CLDN1, RAP1GDS1, GYPC, FAM43A, PLXNA2, KIFC3, SOD2, CTNNA2, SFRP4, SLC7A5, FHOD3, MFAP2, TMEM119, WNT2, IGFBP6, ISLR, PMEPA1, MYLK, FGD4, GLUL, CD248, FABP5, SPARCL1, NID2, TAC1, EZR, MAOA, CCDC39, ZNF362, OBSL1, NAV2, AK4, GNA14, STEAP4, RARRES1, EREG, CFB, SERPINB5, DKK1, CRIP1, PARP14, COL15A1, KCND3, RCAN2, ARSI, CDCA7L, ABCA1, MATN2, NBL1, ST6GAL1, C1QTNF7, SLC7A11, GDPD5, EHF, SERTM1, SAMSN1, IER5L

Column: pone.0169671.s005.xlsx-Sheet1-Gene_Name
Caption: DEG #4: DEG #1 (responder changes) minus DEG #3 (**S2 Table**)  DEG#4.(XLSX)  Click here for additional data file
Genes (555): ERAP2, CREG2, TRPA1, WTIP, SEC14L5, CCDC102B, JAG1, PARP10, MFNG, OPLAH, TGFBR2, B2M, UBA7, MB21D2, LMO4, PDPN, DTL, IFRD2, SLC38A4, CCT5, TBC1D9, LRRC71, CNN1, PLAC8, SEMA3D, WWP2, MXRA7, ANKRD10, MEF2A, DDX27, SCUBE2, NIFK, IGLON5, CASK, TNC, TNFAIP8, SRPK3, COL5A1, LY96, PPAN, TUBA1C, LRIG1, PTPRK, FKBP4, ANXA1, DACT1, ODC1, TUBA4A, SLC5A6, NOX5, GDAP1, IGSF9B, CCKAR, CA12, SCARF2, CHCHD4, MTURN, NIPAL4, ADGRL4, CXXC5, MROH1, CHRNA7, NPR3, RPL22L1, PFDN6, BEND6, PPM1K, PTPRN, CILP, ALDH1A3, VASN, HMCN1, AQP1, ATF3, CCL2, APOD, CPQ, SLC22A15, FKBP9, NF2, DMD, CBFA2T3, YOD1, AKR1A1, EPAS1, PDGFB, PROCR, TMTC2, SLC9A9, NRP1, PER2, SQOR, ASAP3, IFRD1, CYP27A1, NPAS3, PARP9, MICAL3, SLC1A3, NEBL, CTSS, TFRC, RIGI, CPEB4, NDRG2, RNF213, DBP, CPNE3, SH3BP4, ESM1, FBXO32, SLC40A1, ADAMTS2, RUSC2, SYTL4, CCT3, ERMP1, C1S, TANC2, CRABP2, FERMT2, APOA1, IGSF8, ZNF488, CHRD, SLIT3, ZNF521, TRANK1, IGF2, PROS1, CXCL3, MT1A, HTRA1, YPEL2, SLC60A1, IFI27, ISLR2, CAV1, BCL2L11, GLDN, RRM2, ISG15, SH3BGR, DENND2B, NR4A2, STEAP2, SYNJ2, MYPN, ACAD10, PNP, RASGRP1, BACE2, BBS7, MTSS2, MCM7, TCF7, ATF5, RESP18, EDA, NRIP1, TSPAN9, SPATS2L, SYTL2, NT5C, NEK7, PGK1, EFHD2, MAPK10, PDGFRB, PCSK1N, PCSK1, RHOJ, C1R, RXFP4, PITPNC1, GPX3, NOLC1, HHIPL1, TXNDC17, FTH1, ARSJ, NTN1, SLC41A2, EIF4EBP1, FOS, CRNN, MT3, MRC2, PLCE1, PLS3, FMOD, MCM10, LAMP5, ADAMTSL2, ESCO2, THOP1, RHBDF2, INHBA, PARP16, SLCO4A1, MIF, TPI1, NUAK2, BGN, SMAD7, IRAG1, MYLIP, SLC38A5, SWAP70, OLR1, HYCC2, AFF2, ITGA3, LIMD1, GALNT18, MXRA8, SNRPB, LGALS3, PIK3R1, MFSD1, TIMP1, BDKRB2, SLC2A1, ADRB1, BZW2, MX1, NOX4, KANK1, SRGAP3, MKI67, SLC2A4, SEL1L, PTGDS, CD274, PLEKHG1, KIRREL1, BDKRB1, CALCRL, INPP5B, ZNF423, FXYD6, EXTL1, KDM4A, AHCY, BAHCC1, SIGMAR1, LMOD1, PTPN5, RFLNB, PLAU, SPRYD7, COL6A2, TCEA3, CRISPLD2, HMGA1, LMNB1, NSUN2, FGF1, PCDH18, GNL3, FAP, KPNA2, PDGFD, ITGA6, BACE1, PTPN21, ERGIC1, CYP1B1, TNK2, PIGT, GHR, FOSL1, CYYR1, GBP5, NCALD, CDH11, CRLF3, IL11RA, TMTC1, KCTD15, RBM43, ADAM33, PA2G4, ATP10A, FRS2, GRIA3, AGRN, TMEM8B, ELMOD1, RARRES2, PLD3, ARHGEF25, ADAMTS10, BCL2L1, PHACTR2, UCN2, COL5A3, SLC29A1, SLCO2A1, SELENOV, PARP12, CAMK1D, IFI44L, THPO, DCTPP1, MLXIPL, HSD17B7, CCDC8, LURAP1L, TNFRSF25, NECTIN3, NTRK2, BIRC3, MMP3, TGFB3, STIM2, ADCY6, JDP2, MCC, ARL15, TULP4, TMEM45A, NHS, TCN2, GADD45G, KLHL5, APLP1, NME2, SMS, SNAP91, ANTXR2, MFGE8, HAPLN4, HSPB6, RSAD2, EXOSC5, PDE1A, LIMS2, TMEM63A, TBC1D32, DSTN, EPSTI1, PCDHGA2, GPCPD1, ANP32A, VLDLR, CGN, BMP4, PHB1, COL11A1, PGAM1, IFI44, IFIH1, GIPC2, USP31, PRRX2, CMPK2, VAV3, IGFALS, LYST, PPID, PLEKHG5, HEXIM2, GPR83, COL16A1, OXR1, RPS6KA2, FAM114A1, ZNHIT1, CHST2, ZBP1, DKC1, RBM20, MYO3A, COL8A2, RAB11FIP4, ARL4C, PC, AARS1, GPX7, MRPL12, WDR35, POP1, PRELP, SRPK1, HSD3B1, BAZ2B, JADE3, LRRC8C, ACOT2, SEMA7A, GNPTAB, STK38L, IFI6, XAF1, NALF2, PCOLCE, SOCS1, RELB, TGFB2, PKD1, KCNE4, FADS2, ARHGAP42, WBP1, EHD3, TNXB, RPS4Y1, SGCD, CRYAB, NQO1, COL4A3, ALOX12, LRIG3, SIPA1L2, GFRA2, CSRP2, DLG5, EPB41L3, MYL9, DNM1, CDR2, FAM162A, SERTAD4, APEX1, SAV1, KLHDC7A, SMPD1, CPED1, NTN4, PTH1R, GRID1, ANTXR1, LTBP3, TIMP2, C1QBP, C1QTNF3, PXDC1, ZNF385B, VOPP1, YBX3, EPHB3, C8G, SMOC1, APRT, NTNG2, SRD5A1, RASGEF1B, CPE, IGF1, PARD3B, NPY1R, TGFBR3, CCL5, GAPDH, MADD, NUDT4, THY1, RCN2, THRB, MDGA1, IRF9, ITGBL1, SDC2, NOTCH3, NIBAN1, S100A2, SETBP1, PNMA8B, ATP9A, NXT2, ACSL5, SLFN11, PDLIM7, MDH2, RASA3, UACA, PRKAR2B, ANPEP, ALAS1, CREB3L1, F2R, PRDX4, BEND7, TIMP3, SLC4A3, ARSA, PI15, SUSD5, YBX2, GLDC, SIK1, RAB37, COL4A5, EMC2, SCARA3, HSPA5, PHETA2, TMCC3, NIPAL3, GASK1A, ABL1, IMPDH2, ANGPT1, S100A10, SLC35D4, MDK, STON2, SIAH1, PLAC9, MANEA, BST2, SACS, CASP1, DAGLB, PDGFA, DEPDC1B, AHNAK2, RIMKLB, RRS1, MFAP4, TXNRD1, CNGA3, ANKH, HSF4, MVB12B, FGR, NTS, ADGRB1, PRKX, MX2, TGFB1I1, TMEM41B, IL27RA, PODNL1, DUSP26, KPNA3, DIAPH3, PLA2G12A, SORT1, EFEMP2, ZFP36L1, RSL1D1, FAM20A, SLC25A5, FBLIM1, COPZ2, SFXN1, PGRMC2, DTX3L, SURF1, FKBP1A, HPRT1, PVR, COL4A2

Column: pone.0169671.s006.xlsx-Sheet_1-Gene_Name
Caption: DEG #5: DEG #2 (non-responder changes) minus DEG #3 (**S3 Table**)  DEG#5.(XLSX)  Click here for additional data file
Genes (83): TGFBI, FREM2, HSD11B1, GREM1, PTH2R, ABCA6, HMGCS1, INSIG1, ECE1, COL14A1, KLF9, CMKLR2, CAPN6, SLC2A5, XPNPEP2, S100A12, SPP1, PLSCR4, FOXO4, PTHLH, AMIGO1, SFRP2, VCAN, SLC1A5, LRRN3, EEPD1, APLN, CSF1, CYP4V2, KCNMA1, MSMO1, PTX3, CCDC3, MGST1, SULT1B1, S100A9, IL6, LVRN, CXCL14, AANAT, GABRE, TCP11L2, RSPO1, SLC43A2, CBS, C2, HS6ST1, RDH11, ADA, GAL, SQLE, SLC2A3, TBX18, CRABP1, LNX1, WFDC1, CPM, CDH2, KLF15, SLC26A2, R3HDML, FLRT3, PRUNE2, SPON1, ABCA10, RIPOR3, HMOX1, LSS, ADAMTS15, EDN1, PDE7A, S1PR3, PTGS1, SRPX, COL27A1, GCH1, APOLD1, TUBB3, SFRP1, TRAF3IP2, PGM5, HTR2A, RAPGEF4
